Paper: PMC11976415
Source: Rummagene, which extracts columns of genes from supplementary tables. Genes are given as human symbols even where the study used another organism, and not in the table's order.

Column: mmc1.docx-1-Antibody
Genes (13): SMAD1, EDN1, BMP4, EDNRA, PECAM1, CDH5, PCNA, KRT17, FLT4, CTF1, LEF1, KRT14, CD34
